Paper: PMC10266269
Source: Rummagene, which extracts columns of genes from supplementary tables. Genes are given as human symbols even where the study used another organism, and not in the table's order.

Column: DataSheet_1.xlsx-Table_S2-Gene
Caption: samples. Finally, two datasets, GSE193193 and GSE 77298, were selected for further analysis ( **Table Supplementary 1**)  Click here for additional data file
Genes (8): DDX39B, HENMT1, MYBL1, PIWIL1, PIWIL2, PIWIL3, PIWIL4, PLD6

Column: DataSheet_1.xlsx-Table_S4-Unnamed_9; DataSheet_1.xlsx-Table_S6-Table_S6_The_expression_of_gene_targeted_by_immunoregulation-related_piRNAs_GSE77298
Caption: samples. Finally, two datasets, GSE193193 and GSE 77298, were selected for further analysis ( **Table Supplementary 1**)  Click here for additional data file
Genes (81): ATP6V0A1, ATP6V0B, ATP6V1A, ATP6V1C2, BTK, C1R, C2, C4A, C4B, C7, CCL5, CD19, CD3D, CD4, CD8B, CGA, CIITA, CSF1, CSF2, CTSL, CXCL1, CXCL12, DCLRE1C, FAS, FCGR2A, FCGR3A, FCGR3B, FLT1, GRIN2A, GRIN2B, H2AJ, H4C3, H4C6, HLA-DOB, HLA-DQA1, HLA-E, ICAM1, IFNA1, IGLL1, IL10, IL11, IL12B, IL12RB1, IL12RB2, IL18, IL18RAP, IL23R, IL2RG, IL4R, IL6, ITGAL, ITGB2, KLRD1, MACROH2A1, MAF, MMP3, NFATC1, NOD2, PTPRC, RELA, RFX5, RO60, RORA, RORC, SMAD2, STAT1, STAT3, STAT6, TAP1, TAP2, TBX21, TEK, TG, TGFB1, TGFB3, TLR5, TNFRSF13B, TNFSF13, TRIM21, VEGFA, ZAP70

Column: DataSheet_1.xlsx-Table_S5-Table_S5_The_expression_of_gene_targeted_by_immunoregulation-related_piRNAs_GSE193193
Caption: samples. Finally, two datasets, GSE193193 and GSE 77298, were selected for further analysis ( **Table Supplementary 1**)  Click here for additional data file
Genes (71): ATP6V0A1, ATP6V0B, ATP6V1A, ATP6V1C2, BTK, C1R, C2, C4A, C4B, C7, CCL5, CD19, CD3D, CD4, CD8B, CGA, CIITA, CSF1, CSF2, CTSL, CXCL1, CXCL12, DCLRE1C, FAS, FCGR2A, FCGR3A, FCGR3B, FLT1, GRIN2A, GRIN2B, HLA-DOB, HLA-DQA1, HLA-E, ICAM1, IFNA1, IGLL1, IL10, IL11, IL12B, IL12RB1, IL12RB2, IL18, IL18RAP, IL23R, IL2RG, IL4R, IL6, ITGAL, ITGB2, KLRD1, MAF, NFATC1, NOD2, PTPRC, RELA, RFX5, RORA, RORC, SMAD2, STAT1, STAT6, TAP1, TAP2, TBX21, TGFB1, TGFB3, TLR5, TNFRSF13B, TNFSF13, VEGFA, ZAP70
